Source: Rummagene, which extracts columns of genes from supplementary tables. Genes are given as human symbols even where the study used another organism, and not in the table's order.

Genes (5): CENPL, CENPQ, CENPU, GATM, ITGB3BP
Column: DM2021-9971799.nxml--CENPs
Caption: associated with significantly poor OS, PFS, RFS, and DSS (p < 0.05) (Figure 5, **Table 2**)  Correlationship between the mRNA expression of CENPs and patient's survival (the Kaplan-Meier Plotter)L (months)CENPLRFSPFSDSSCENPQCENPRCENPU

Paper: PMC8387183
